Gene lists read by software from the paper's tables and supplementary files (Rummagene). Names were converted to human gene symbols, whatever the organism studied; row order is not kept.

Genes (6): MME CD5 CD8A NCAM1 CD4 CD2
Column: CRIOPM2017-4876587.nxml--Antigen_expression
Caption: IgG4-RD. Flow cytometric analysis of her peripheral blood revealed a normal cell expression profile (**Table 1**)  Flow cytometric immunophenotyping of the patient's peripheral blood sample showing that 76% of the lymphocytes are T cells. Both the CD4/CD8 value and the T cell expression are within normal limitsCD2CD3CD4CD5CD8CD10CD56

Paper: PMC5253164
